Paper: PMC7819548
Source: Rummagene, which extracts columns of genes from supplementary tables. Genes are given as human symbols even where the study used another organism, and not in the table's order.

Column: CAC2-41-79-s001.docx-0-Primer
Caption: Supporting Information  Click here for additional data file
Genes (11): ATP5PF CD1A CD1C CD1D F10 F2 F3 F5 F7 F8 F9
